Paper: PMC12362109
Source: Rummagene, which extracts columns of genes from supplementary tables. Genes are given as human symbols even where the study used another organism, and not in the table's order.

Column: main.nxml-Table_6-Gene_Name
Genes (14): APOB CLTCL1 EHBP1L1 HELB NLRP8 NOP10 NUP214 OBSCN OR6J1 PLOD1 SMPD3 TSPOAP1 TULP2 UCKL1

Column: main.nxml-Table_7-Gene_Name
Genes (9): ADAMTS20 CMYA5 FANCI GRIN3B HLA-DQB1 ICAM3 NSUN4 SAXO5 ZNF468

Column: main.nxml-Table_8-Gene_Symbol
Genes (10): BDKRB1 C4orf54 CSN2 IL33R ISM2 KNCN MKNK1 MS4A14 OR10D3 PIGG
